Paper: PMC5460035
Gene lists read by software from the paper's tables and supplementary files (Rummagene). Names were converted to human gene symbols, whatever the organism studied; row order is not kept.

Column: ncomms15615-s3.xlsx-VL_20170109_COU_02_results-Target
Caption: Supplementary Data 2Detailed mass spectrometry data for protein-protein interactions identified by BioID. False discovery rates (FDR) were calculated by SAINTexpress and cutoff was set to 0.1
Genes (21): RUVBL2, EFTUD2, SNRNP40, RPAP2, POLR3A, ECD, POLR2A, RUVBL1, TANGO6, PRPF8, POLR2M, WDCP, RPAP3, POLR2C, PIH1D1, ZNHIT2, SNRNP200, URI1, TTI1, PRPF6, AAR2

Column: ncomms15615-s9.xlsx-proteinGroups-Gene_names
Caption: Supplementary Data 8Identified and quantified protein groups via MaxQuant analysis of triple-labeled PRPF8-FLAG affinity purification in combination with RUVBL2 knockdown
Genes (165): MDK, BAG2, PRPF6, DDX46, PRPF31, SF3B3, CCT8, RPL22, PIN4, TXNDC12, EIF3I, SRSF3, C1QBP, PHF5A, EPM2A, PDAP1, MANF, SPIN1, RCN2, RPS5, IPO8, SCNN1D, WDR83, CRIPT, HSPA1A, CCT5, NAT10, RPS14, SPINDOC, EIF2S1, DHX36, MYH9, AAR2, RBM3, ARID3C, GTF2I, DKC1, RCC2, EIF3G, TOP1, FKBP3, ZFTRAF1, TAF15, FANCD2, CCT4, CCT3, SNRPD3, SRP14, RPS20, PHF3, EIF3D, THRAP3, DDX42, HSPD1, SNRNP40, MYCBP, PRPF38B, HSPA5, PSMD4, NUCLEOLIN, HNRNPA1, SRSF1, ATP5F1A, CCT2, U2AF2, KRT1, RPL22L1, RPS16, CCT6B, TMA16, SF3B2, DDX23, RPS25, PSMA3, KRT9, MAP7, CNBP, EIF3E, STK38, ECD, CCT7, RBM10, CMBL, PPM1B, EEF1G, MTDH, EDF1, EEF1B2, RPL31, PRMT5, NONO, LUC7L3, CCDC124, ZRANB2, RPL7A, HMGB3, PSMB6, SNRNP200, NPM1, SRSF11, TBC1D10B, SNRPD2, ARGLU1, PRP4K, ARL6IP4, CLNS1A, SERBP1, TMA7, U2AF1, SNRPD1, ZNF706, CWC22, STK38L, FUS, PPIB, RPS19, DHX15, PHF6, CHCHD7, ATP5F1B, TUBB, HNRNPA0, TXN, SUB1, RPS3, RPS28, RBM14, GRN, BCLAF1, WDR77, RPS29, PARP1, RPL4, THOC2, ERH, HMGN2, SNRNP27, RPS3A, RUVBL2, EIF4B, CCT6A, HDX, EIF3L, CYCS, CD2BP2, RPL38, HSPA9, NSRP1, TSSC4, CIRBP, PPIL4, PSMD3, PSMD2, TCP1, EEF1D, RIOK1, EFTUD2, PRPF8, MFAP1, FAM32A, NAA38, KCTD5, LUC7L2, NCDN, HMGB2

Column: ncomms15615-s4.xlsx-proteinGroups-Gene_names
Caption: Supplementary Data 3Identified and quantified protein groups via MaxQuant analysis of triple-labeled EFTUD2-FLAG affinity purification in combination with ZNHIT2 knockdown
Genes (198): FUS, CCT5, GCC2, RPLP2, PRPF31, SNRNP200, GRN, TUBB4A, SUB1, CCT6A, OAT, TIMM13, VCP, PSMB1, SSBP1, PSMA6, CCT3, HNRNPD, ZNHIT2, COPA, STK38, CCT7, TIMM8B, FANCD2, RPS3, SPINDOC, PIN4, RPS20, PLRG1, TUBB4B, TUBB8, WDR64, HMGB2, TXN, MYCBP, CDO1, TRIM28, RBM14, EIF3I, PPM1B, SNRPD1, GTF2I, BPI, EIF3L, SNRPD2, ERH, PSMB6, TSSC4, ARGLU1, PSMD12, PRPF8, CMBL, EDF1, ARL6IP4, BCAS2, EIF3E, STIP1, TCP1, MCM6, LUC7L2, PDAP1, PRMT5, ATP5F1A, RUVBL1, HSPA6, IVNS1ABP, HSPA1L, RPS16, CCDC124, TMA7, VARS1, C1QBP, BCLAF1, CGNL1, PSMA1, RBM10, RPL22, CCT2, AIFM1, EIF4B, SNRPE, ATP5F1B, HSPA5, SNRNP27, EIF3F, HSPA1A, PSMD1, TUBB, SLC26A8, HSP90AB1, HNRNPA0, CCT8, WDR77, RPS3A, EEF1G, SRP14, PSMD7, RPS18, SF3B2, HSP90AA1, EEF1D, PSMA3, EIF3G, RPS10, PPIA, RPS5, HSPD1, RPL23, ZNF706, PSMC5, MAP7, AGL, AAR2, PSMA5, SF3B3, EEF2, RPS27, RPL38, DHX15, PSMA4, STK38L, PSMD6, TIMM8A, CIRBP, RUVBL2, HMGN1, CD2BP2, MFAP1, EIF3B, DCTN2, SRP9, SDF4, DDB1, DNAJA2, CNBP, FKBP3, RPL22L1, NUCLEOLIN, NSRP1, ANKFY1, SPIN1, RPS28, PSMD11, HNRNPA1, RCC2, KCTD5, PSMD4, PSMB4, KRT1, SNRPD3, SRSF11, IPO8, DHX36, DNAJA1, FRG1, TTC27, SNRPF, HSPA8, PSMD3, MYL6, RPS14, WDR3, RPS19, STARD9, HSPA4, QPCT, KATNAL2, PPIB, CCT4, U2AF2, EIF3D, EEF1B2, HSPA9, RCN2, TXNDC12, TCAF1, CDC5L, NPM1, CLNS1A, MCM7, KIF11, EFTUD2, EPM2A, RBBP4, THRAP3, CRIPT, RBM3, PRPF19, RPS29, TOP1, RPL8, COXFA4, PSMD2, KRT9, RPS12, RPS25, EIF2S1, PPIL4

Column: ncomms15615-s10.xlsx-proteinGroups-Gene_names
Caption: Supplementary Data 9Identified and quantified protein groups via MaxQuant analysis of triple-labeled TSC1-FLAG affinity purification in combination with WDR92 knockdown
Genes (202): TMA7, SUB1, IVNS1ABP, CFL1, HMGB1, HDX, RPS10, RPS18, TBC1D7, RPS3, CKB, RCC2, PSMD1, KDM6B, MYCBP, PSMA5, PDAP1, ATP5F1A, PRDX1, EPM2A, C1QBP, MDK, DCTN2, HSPA9, TXN, HNRNPD, HSPA5, EIF3E, TXNDC12, CCT8, HSPD1, RPS16, RBM10, EDF1, ZRANB2, RPS7, TMA16, HSPE1, PHF5A, RPL22, CIRBP, SRP14, PSMA4, RPS5, PPM1B, MYH9, PRMT1, PRPF38B, PSMA3, ENO1, PPIL4, MANF, DHX15, IPO8, CCT5, CDK5RAP1, ZNF318, NACA, HSPA1A, KRT1, RIOK1, PRPF31, YWHAE, RPS28, OTUD4, SF3B1, HSPA8, DDX23, EIF4B, RPLP2, NSRP1, FUS, ATP5IF1, EEF1G, PSMD11, HSP90AA1, PPIB, KPRP, RPL4, PRMT5, CNBP, LUC7L2, CCT3, RPS29, EIF2S1, WDR26, KCTD5, SNRPD1, PSMD2, HMGB2, STK38L, MYL6, NOLC1, SNRNP27, EIF3L, TAF15, TMOD3, TSC2, RPS20, RPL38, CCT6A, QPCT, STK38, HNRNPA1, OTP, DDB1, HNRNPA0, RBM3, SPIN1, RPS3A, EFTUD2, KRT2, U2AF2, LRRC59, EIF3I, EIF3F, CCT2, ARGLU1, CCT7, FAM32A, CD2BP2, PSMD6, SNRPD3, PSMD7, GRN, PSMC2, SF3B3, RPS25, MFAP1, EIF3B, RPL18, PSMD12, PSMC5, PGAM5, ALDOA, SRSF3, CLNS1A, RPL7, HSP90AB1, MYH10, CCT4, RPL7A, RPS14, TSC1, RPS19, PSMA6, CMBL, KRT9, GID8, FLG2, NPM1, EEF1D, XRCC6, HNRNPK, SFPQ, CCDC124, PIN4, PRP4K, THRAP3, RBM14, CRIPT, SNRPD2, BCLAF1, ERH, RPS13, EIF3D, RPS12, KRT10, PSMC4, ATP5F1B, PPIA, NUCLEOLIN, RPL17, EEF1B2, BCAT2, PSMB6, SPINDOC, KIF11, TRIM28, NONO, TOP1, TCP1, HMGN1, PSMD3, RPL23A, FHL1, GTF2I, COL21A1, CWC22, PSMD4, ZNF706, FKBP3, TPI1, RPL28, SERBP1, ARL6IP4, HMGN2, OBSL1, PSMB7, WDR77, DDX42, RPS8

Column: ncomms15615-s6.xlsx-Philippe-PRPF8_siECD_proteinGro-Gene_names
Caption: Supplementary Data 5Identified and quantified protein groups via MaxQuant analysis of triple-labeled PRPF8-FLAG affinity purification in combination with ECD knockdown
Genes (53): STIP1, CCDC124, GTF2I, PHF6, TOP1, PPIB, RCC2, RPS19, BAG2, RPL38, NPM1, HMGB2, HSP90AB1, HSPA6, MDK, EFTUD2, RPL22L1, AAR2, SRSF7, U2AF2, NSRP1, STK38, RPS5, HNRNPA2B1, ECD, CIRBP, RPL22, FRG1, PRPF8, WDR77, SRSF3, PPIL4, HSP90AA1, CD2BP2, SNRNP200, RPS25, RBM3, PIN4, EDF1, CNBP, MFAP1, FKBP3, SUB1, TAF15, ERH, PDAP1, PRPF6, FUS, PRPF38B, PRMT5, DDX46, HNRNPA0, LUC7L3

Column: ncomms15615-s2.xlsx-VL_20120914_COU_04_results-Bait
Caption: Supplementary Data 1Detailed mass spectrometry data for protein-protein interactions identified by tandem affinity purification. False discovery rate (FDR) cutoff was set to 0.1 for the soluble fraction and 0.2 for the chromatin fraction. Some proteins identified in the soluble fraction with a FDR score greater than 0.1 but not exceeding 0.2 were kept when they are known interactors of the bait or components of a protein complex for which subunits were detected with a FDR score of 0.1 or below. These exceptions are marked in grey
Genes (23): SLC7A6OS, ZNHIT3, TBC1D7, RPAP3, ZNHIT1, RUVBL2, URI1, INO80B, RUVBL1, ZNHIT2, TSC1, TSC2, CD2BP2, FBXO3, ECD, AAR2, ZNHIT6, TSSC4, POLDIP2, DNAAF10, DDX59, NCDN, EAPP

Column: ncomms15615-s2.xlsx-VL_20120914_COU_04_results-Target
Genes (300): POLR2A, DHX15, RRAGC, SRPK1, SF3B2, KIF1C, ZNF768, SNW1, HSF1, GOLGA5, DDX21, YEATS4, ACTR6, PARP1, WDR5, GPATCH8, BRD2, SNRPB, RPL7, PPP1CB, SF3B1, ZNHIT6, TUBGCP5, SRSF1, DDX59, MTA2, U2SURP, CDC5L, RBM14, PRPF6, LAMTOR1, RPS2, TSC1, SF3B3, RPL4, RPL11, SRSF6, EFTUD2, POLDIP2, RPL7A, YBX3, SNRNP27, ALDH3A2, MOGS, XPOT, CRNKL1, GHDC, NT5DC2, SEC61A1, DCAF8, SCAF8, TRRAP, RPL28, APRT, RPL21, IMPA2, SHQ1, RPS8, HSPA8, GEMIN4, TSR1, TELO2, SNRPG, SNRNP40, COA1, CLPTM1L, ZNHIT3, RPL3, TUBGCP3, HNRNPUL1, EAPP, SNRPD2, LUC7L, POLR3A, SNRNP200, ATP1A1, TUBB1, NONO, RBM42, RPL13, DDX17, POLR1C, TTI1, SRSF4, SRPK2, WAPL, XAB2, RRP12, PNISR, TSSC4, RPL12, CCT8, PFDN2, DDX50, DHX38, WBP11, RUVBL1, RPL30, HSP90AB1, PRPF38A, DPCD, DHX35, HSP90AA1, SKP1, RPAP2, TCAF1, OBSL1, CDC42BPA, TUBGCP6, NUFIP1, KPNA1, UPF1, NOPCHAP1, TBC1D7, RPN1, RUVBL2, GNL2, RPL27, TTI2, ESYT1, SBF1, UBR4, SF3A3, PPP1CC, SUGP2, SREK1, NFRKB, ALYREF, BRD8, MTHFD1, KLHL36, PIH1D1, EP400, DDX5, NPM1, NEDD1, ACTR5, RPL8, USP11, CCT6A, UXT, SRRM2, PRPF19, CCT7, SART1, HTATSF1, CLPX, RPL17, RPLP0, RPAP3, PPP1CA, DDX46, SMYD4, DYRK1A, POLR2M, PCM1, BRD3, PRPF31, VPS72, KIF23, TANGO6, GPATCH1, USP39, CIT, SNRPN, MAD2L1, PUF60, ACAD11, SPAG1, NAA30, SNRPE, SEC13, ECD, IGF2R, DKC1, ASPH, NCDN, PRPF3, INO80, CPVL, CCT3, SNRPA1, HSD17B12, SLC7A6OS, RPL31, TSC2, CCT5, SQSTM1, AQR, SART3, NAMPT, CHD1, SACK1H, DHX30, DDX20, TOE1, HSPA4, PDRG1, RPL18, TUBGCP2, RRAGA, CDC45, PLRG1, NAA35, ATP5F1B, SCAF1, DHX9, ATP5F1A, RPL23A, TCP1, TUBGCP4, CDK1, PRP4K, SNRPD1, ACTR8, PRPF8, CHD4, POLR2C, INO80B, ISY1, PSPC1, SRCAP, POLR2E, DICER1, CD2BP2, MAP1B, DNAAF10, KPNA6, RICTOR, TCOF1, EHHADH, IWS1, LNPK, RPL6, WDCP, POLR2B, URI1, RPLP2, MFAP1, CTU1, RPL19, NME3, SNRPB2, CCT4, CSNK1A1, POLR2H, PGRMC1, USP9X, SFPQ, PRPF4, FTSJ3, LUC7L2, SLC1A5, RSL1D1, SRSF11, ZNHIT2, BRD4, CWC22, RPS3, AAR2, MAP7D1, STIP1, RPL27A, POLR3B, SNRPD3, AGPS, YWHAG, SF3A1, SNRNP70, ASAH1, DDX23, PFDN6, FBXO3, SERBP1, IPO11, RPL18A, CCT6B, ACADSB, CACTIN, RBM39, CDC40, HACL2, ACTL6A, ZNHIT1, DHX8, RPS3A, RPL24, NOP58, U2AF2, RPL36A, TUBG1, CCT2, RPS16, POLR1A, PRPF38B, DMAP1, GNL3, SLU7, SRRM1, PHF5A

Column: ncomms15615-s5.xlsx-proteinGroups-Gene_names
Caption: Supplementary Data 4Identified and quantified protein groups via MaxQuant analysis of triple-labeled PRPF8-FLAG affinity purification in combination with ZNHIT2 knockdown
Genes (301): RPLP2, PUF60, DHX15, SNRPE, HMGB2, CNBP, PSMA4, COPA, PRPF19, RPS16, RPS8, PRMT1, CYCS, GRN, SRP14, RPS10, STIP1, PRPF8, EEF1D, CIRBP, EIF3I, EPM2A, DKC1, SF3B1, NCDN, SUB1, CCT7, TCP1, CSK, DNAJA2, CLTC, RPL17, EIF3F, RPL24, RPS11, RCN2, DYNC1I2, PSMA6, HNRNPA1, SRSF3, DDX23, RPLP1, RPL18, HNRNPU, NACA, SNRPG, KRT10, EEF1G, RPS29, MCM3, EFTUD2, LUC7L3, LRRC59, SRSF11, CCT4, FAM32A, HDX, PSMB6, KATNAL2, PSMA3, PSMB1, DARS1, CAD, PDAP1, NPM1, GTF2I, PSMD11, PTMA, MAP7, SART1, ANKFY1, RPS3A, CCT2, ARGLU1, ATP5F1A, PSMC4, KCTD5, STK38L, CCDC124, TPI1, EAPP, IVNS1ABP, HSPA5, DYNC1I1, RPL22L1, MFAP1, TSSC4, MYCBP, EIF3L, RPL38, RPL14, HSD17B4, NUCLEOLIN, ALDOA, SNRNP27, TAF4, GTF2F1, EIF2B4, SPINDOC, RPS12, PSMD3, EIF2S1, CAPZA1, PSMC6, RPL23A, RIOK1, LGALS3BP, TUBB4B, NR1I3, ABCF1, PSMA5, PSMD6, WDR64, HSPD1, EDF1, KRT9, PHF5A, HSPA1A, EIF3D, CCT8, EID3, TMA16, PRPF6, PSMD1, WDR77, MYH9, MCM7, MYL6, PSMA1, RPL7A, THOC2, AGL, SNRPD2, SLC3A2, DHX36, CNNM2, PPM1B, RUVBL2, DDB1, ATP5PD, LUC7L2, U2SURP, RCC2, PHB2, CLNS1A, TUBB4A, CD2BP2, VARS1, PIN4, RPL23, NOLC1, HNRNPAB, PKM, PPIB, RBM14, RUVBL1, KRT1, ACE2, CGNL1, SF3B2, DDX42, HSP90AA1, EIF3A, PSMA2, HNRNPD, ATP5F1B, RPL7, EMD, PSMD13, MYH10, SF3B3, PSMC2, STK38, ZNHIT2, PSMD14, ARCN1, RAN, ADRM1, PSMB4, PRMT5, CCT3, AAR2, TOP1, SPIN1, OBSCN, RPS5, PSMC5, NUP155, KPNB1, HSPA8, NAA38, RPS7, SRP9, TXNDC12, DNAJC7, PSMC1, RBM10, ZNF706, RPL13, ZRANB2, TBC1D10B, RPS25, TMA7, FANCD2, OTUD4, QPCT, PRDX6, RPL4, PSMD8, RPS18, HSPA9, RPS19, PSMD12, XRCC6, RPL11, RPS3, EIF3G, RPL27, DNAJA1, PSMD2, RPS13, ERH, RPL22, TUBB8, FUS, FLNA, PPIA, CCT5, SNRNP200, ALYREF, DCTN2, EML4, C1QBP, OAT, NCAPH, PRPF38B, U2AF2, RPL29, SET, FKBP3, HNRNPK, PSMD4, NONO, RPL12, RBM43, KRT2, RPS20, ECD, RPL35, DDX46, KIF11, SNRPF, SLAIN2, CCNT2, NSRP1, CMBL, RPS2, IPO7, GAPDH, TRIM28, SSB, HMGB3, EIF4B, CKB, RPS4X, PPIL4, CLASP2, RPL31, SMC2, EIF3B, RBM3, RNF216, CRIPT, PSMD7, EEF1B2, TXN, MDK, SNRPD1, SFPQ, HNRNPA0, CCT6A, DDX3X, PRPF31, BAG2, HSPA1L, IPO8, VCP, RPS28, RPL8, ARL6IP4, EIF3E, HSPE1, CDO1, MANF, H4C1, THRAP3, BCLAF1, MCM6, SNRPD3, TUBB, SNRNP40

Column: ncomms15615-s7.xlsx-Philippe-PRPF8_siZ_E_proteinGro-Gene_names
Caption: Supplementary Data 6Identified and quantified protein groups via MaxQuant analysis of triple-labeled PRPF8-FLAG affinity purification in combination with ECD and ZNHIT2 double knockdown
Genes (55): AAR2, CCT5, RPL22, RPS5, SNRNP200, PDAP1, CCDC124, NSRP1, RPS25, EDF1, RPS10, FKBP3, RCN2, FRG1, SRSF3, RCC2, RPL22L1, HMGB2, GTF2I, SRSF7, HSPA6, RPL38, WDR77, TUBB, STK38, EIF4B, TAF15, DDX23, PPIB, PHF6, RBM3, HSP90AB1, SUB1, RPS19, PRPF6, KCTD5, TOP1, FUS, PPIL4, ECD, CNBP, PIN4, ZNF706, TUBB8, CD2BP2, EFTUD2, U2AF2, LUC7L3, MDK, HNRNPA0, NPM1, SERBP1, PRPF8, PRMT5, BAG2

Column: ncomms15615-s8.xlsx-proteinGroups-Gene_names
Caption: Supplementary Data 7Identified and quantified protein groups via MaxQuant analysis of triple-labeled EFTUD2-FLAG affinity purification in combination with RUVBL2 knockdown
Genes (131): NONO, RCC2, TXNDC12, TSSC4, CKB, RPS18, HNRNPA1, HSPA5, SNRNP200, CCDC124, KRT10, FUS, CCT8, CLNS1A, RPL22, ATP5F1B, CCT4, DHX15, IPO8, HSPA1A, NSRP1, RPL22L1, PIN4, KRT1, HSP90AB1, CMBL, CCT6B, RUVBL2, PDAP1, PPIB, CIRBP, TMA7, FKBP3, HSPE1, CWC22, RBM10, C1QBP, EIF3G, EIF3I, RPS27, PRPF38B, SERBP1, CD2BP2, SPINDOC, EEF1G, CCT6A, STK38L, HMGN2, PSMD2, CCT3, RPS29, CCT7, NPM1, ERH, RUVBL1, SNRPD2, ZNHIT2, BCLAF1, SNRPD3, TXN, PSMB6, EDF1, HMGB2, SNRPD1, SPIN1, EEF1D, GTF2I, MFAP1, RPS14, HNRNPA3, LUC7L2, CRIPT, EEF2, TCP1, PHF6, PRPF8, RPS25, TOP1, ZNF706, FANCD2, THRAP3, U2AF1, NUCLEOLIN, WDR77, U2AF2, RPL38, ATP5F1A, DNAJA2, FRG1, EIF4B, ECD, PRMT5, GRN, TAGLN2, CCT2, TPI1, DDX23, TAF15, RPS3, EFTUD2, SRSF11, CNBP, RPL23A, MYCBP, AAR2, RPS28, PPM1B, PPIA, RBM3, SUB1, SRSF3, TTC27, MDK, ARGLU1, RPS20, HNRNPA0, CCT5, PPIL4, RBM14, HSPA9, RPS5, CDO1, EEF1B2, SLC25A3, PTMS, DNAJA1, HSPA8, RPS19, SNRNP27, HSPD1, STK38
